Gene lists read by software from the paper's tables and supplementary files (Rummagene). Names were converted to human gene symbols, whatever the organism studied; row order is not kept.

Genes (522): ABCA12, ABCC5, ABHD12, ABHD17B, ABHD4, ABHD5, ABRACL, ABTB2, ACAD8, ACTL6A, ADAM18, ADARB1, ADD2, ADGB, ADPRM, ADRA1D, ADSS2, AGO4, AIMP2, AK7, ALAS2, ALOX15, ANKRD22, ANKRD34B, ANKRD50, ANKRD66, ANO10, ANOS1, ANXA5, APOBEC4, ARF4, ARRB1, ASAP3, ASF1B, ASPN, ATAD1, ATG16L1, ATP12A, ATP6V1D, AURKA, B3GNT6, BEND3, BGN, BMP6, BRSK2, BUB1, BUB1B, BZW1, C1GALT1, C1orf115, C2orf72, C5orf15, C6orf118, CABYR, CACNG4, CAPSL, CARMIL1, CATSPERD, CBX2, CBX7, CCBE1, CCDC136, CCDC6, CCK, CCN3, CCNB2, CCNO, CCZ1, CCZ1B, CD276, CD300LG, CDC20B, CDC25C, CDC42EP4, CDC42EP5, CDC6, CDHR2, CDHR4, CDK2AP1, CDKN2A, CDR2L, CEACAM5, CELSR3, CENPA, CENPF, CEP15, CEP170, CEP70, CERKL, CFAP107, CFAP157, CFAP20DC, CFAP47, CFAP73, CFAP77, CFAP99, CHAC2, CHML, CHRM1, CHRNA2, CIB3, CIB4, CIBAR2, CLNK, CLSPN, CLSTN3, CMTM8, COL10A1, COMP, COPG1, COQ2, CPB1, CPEB3, CPT1A, CRISPLD1, CSAG1, CSRP1, CTNNAL1, CTNND2, CTSA, CTSV, CUTC, CWF19L1, DBN1, DCBLD1, DDIAS, DEPDC1B, DESI2, DGAT2, DIAPH3, DLG1, DLGAP5, DNAH12, DNAH3, DNAH8, DNAI1, DNAI2, DNASE2, DONSON, DRAXIN, DRC7, DRC9, DSN1, DTHD1, DTL, E2F3, ECT2, EDARADD, EDN3, EFCAB8, EFNA3, EID3, ENC1, ENDOD1, ENKUR, ENTREP1, EPCAM, EPHB6, ERICH3, ERICH5, ERO1B, ESPL1, ESRP1, ETV1, EXO1, F2R, F5, FAM171A1, FAM216B, FAM220A, FAM241A, FAP, FBXO36, FEV, FKBP1A, FKBP1C, FLCN, FOXA3, FOXB2, FOXL2NB, FRA10AC1, FRAS1, G6PD, GAD1, GALNT10, GFUS, GID8, GINS1, GINS4, GJC3, GLB1, GLO1, GMNN, GNAS, GNPDA1, GOLPH3L, GP2, GPC4, GPR137B, GPR143, GPR160, GPR37, GPR88, GRB10, GREB1, GRIK4, GRIN3A, GRM4, GRM8, GSC, GSTO2, HACL1, HDAC9, HEATR5A, HIF3A, HJURP, HMGB3, HS6ST3, HTR2B, IARS1, IL13RA1, IL36RN, INHBA, INKA2, INSL5, INSM1, IQCK, IQGAP3, ITGA11, ITGB1BP1, ITGBL1, JPT1, KCND2, KCNE1, KCNH6, KCNK13, KCTD5, KHDRBS3, KIF14, KIF18A, KIF20A, KIF21A, KIF22, KIF4A, KIF4B, KLLN, KNG1, KPNA2, KRT20, KRT80, KRTAP5-2, LAMA1, LAT2, LCA5L, LDB1, LIPE, LIPJ, LIPM, LMX1B, LRBA, LRP11, LRP12, LRRC1, LRRC31, LSR, LY75-CD302, LYNX1, MACROH2A1, MACROH2A2, MAP3K19, MAP6D1, MAPT, MBD4, MCCC1, MCIDAS, MCM10, MCM4, MCTP1, MCU, MDK, MELK, MEX3D, MINPP1, MIS18A, MMP11, MPP7, MPV17L, MT1E, MT1F, MT1G, MT1HL1, MT1M, MUCL1, MYBL2, MYO1H, N4BP2L2, NAA50, NAALADL2, NCALD, NCAPD3, NECTIN3, NEK11, NEK2, NGEF, NKAIN1, NLK, NOP53, NOX4, NPC2, NR2E1, NRP1, NUF2, NUSAP1, OCLN, ODAD1, ODAD4, ODF2, OMG, ORC6, OTP, OVGP1, P3H1, PALM, PARPBP, PCSK6, PDE10A, PDGFRL, PDIA4, PDSS2, PEX10, PFKFB2, PFKL, PHF6, PHGDH, PHYH, PIAS3, PITPNC1, PKHD1L1, PKIB, PKM, PLA2G1B, PLA2G2A, PLAC1, PLCH1, PLK4, PLPP2, PLPPR1, PLPPR2, PLXNB3, POLL, POTEH, POU6F1, PPP1R42, PRELID3B, PRR16, PRR4, PRSS8, PSMA3, PSMA6, PSMD2, PSMD6, PTBP3, PTEN, PTPRR, PUDP, PVRIG, R3HCC1L, RAB18, RAB25, RAB27A, RAB43, RAB6B, RABIF, RABL2A, RABL2B, RACGAP1, RAD23B, RBPJL, RFPL2, RIDA, RIMKLA, RMI1, RMI2, RNF215, RNLS, ROPN1L, RP1, RPP30, RRM2, RSPH1, S100A11, SAMD15, SATB2, SAV1, SAXO2, SDC2, SEC14L1, SERPINA6, SESN3, SFRP4, SGO1, SGO2, SGPP2, SH2D3A, SH3GL1, SHCBP1, SHLD2, SI, SIX4, SKP2, SLC10A7, SLC12A1, SLC12A8, SLC16A14, SLC22A11, SLC22A15, SLC26A6, SLC35A2, SLC37A3, SLC39A11, SLC41A2, SLC44A1, SLC45A3, SLC47A2, SLC49A4, SLC5A1, SLC7A11, SLCO1B1, SMC2, SMIM1, SMYD2, SNORC, SNX3, SPAG1, SPAG5, SPATS2L, SPRING1, SPTBN4, SPTSSA, SPZ1, SRRD, STAMBPL1, STK36, STMND1, STOX1, STRBP, STX6, SUCNR1, SV2C, TAPT1, TARS1, TBC1D22B, TBC1D31, TCF3, TEKT1, TEKT4, TFB2M, THBS2, TIMMDC1, TLE1, TMEM131L, TMEM132A, TMEM135, TMEM200A, TMEM212, TMEM217, TMEM63C, TMEM67, TMPRSS13, TPX2, TRIP12, TRIP13, TRIP6, TRNT1, TSGA10, TSPAN5, TTC29, TTC39B, TTC9, TTLL10, TTYH3, TUBA1C, TUBA4B, TUBB3, TYRP1, UAP1L1, UBA3, UBAP2L, UBE2C, UBE2T, UCP2, UGDH, UGT2B10, UHMK1, ULBP1, ULBP2, UPRT, VANGL1, VDAC1, VEZT, VILL, VPS8, VSTM2L, VWA3A, WASF1, WDR12, YIPF2, YWHAB, YWHAZ, ZBBX, ZBED11, ZBTB16, ZDHHC16, ZFYVE27, ZMYND10, ZNF254, ZNF260, ZNF467, ZNF853, ZNF860, ZPLD1, ZYG11A
Column: 12885_2021_8593_MOESM1_ESM.xlsx-S4_TCGA_signature_ERGintact-geneID
Caption: described tissue microarray-based cohorts where PTEN and ERG status was determined by IHC (Table **1**)  Additional file 1: Supplementary Tables. Excel spreadsheet containing the raw results of all bioinformatics analysis

Genes (529): ABCA12, ABCC5, ABHD12, ABHD17B, ABHD4, ABHD5, ABRACL, ABTB2, ACAD8, ACTL6A, ADAM18, ADARB1, ADD2, ADGB, ADPRM, ADRA1D, ADSS2, AGO4, AIMP2, AK7, ALAS2, ALOX15, ANKRD22, ANKRD34B, ANKRD50, ANKRD66, ANO10, ANOS1, ANXA5, APOBEC4, ARF4, ARRB1, ASAP3, ASF1B, ASPN, ATAD1, ATG16L1, ATP12A, ATP6V1D, AURKA, B3GNT6, BEND3, BGN, BMP6, BRSK2, BUB1, BUB1B, BZW1, C1GALT1, C1orf115, C2orf72, C5orf15, C6orf118, CABYR, CACNG4, CAPSL, CARMIL1, CATSPERD, CBX2, CBX7, CCBE1, CCDC136, CCDC6, CCK, CCNB2, CCNO, CCZ1, CCZ1B, CD276, CD300LG, CDC20B, CDC25C, CDC42EP4, CDC42EP5, CDC6, CDHR2, CDHR4, CDK2AP1, CDKN2A, CDR2L, CEACAM5, CELSR3, CENPA, CENPF, CEP15, CEP170, CEP70, CERKL, CFAP107, CFAP157, CFAP20DC, CFAP47, CFAP73, CFAP77, CHAC2, CHML, CHRM1, CHRNA2, CIB3, CIB4, CIBAR2, CLNK, CLSPN, CLSTN3, CMTM8, COL10A1, COMP, COPG1, COQ2, CPB1, CPEB3, CPT1A, CRISPLD1, CSAG1, CSRP1, CTNNAL1, CTNND2, CTSA, CTSV, CUTC, CWF19L1, DBN1, DCBLD1, DDIAS, DEPDC1B, DESI2, DGAT2, DHFR, DIAPH3, DLG1, DLGAP5, DNAH12, DNAH3, DNAH8, DNAI1, DNAI2, DNASE2, DONSON, DRAXIN, DRC7, DRC9, DSN1, DTHD1, DTL, E2F3, ECT2, EDARADD, EDN3, EFCAB8, EFNA3, EID3, ENC1, ENDOD1, ENKUR, ENTREP1, EPCAM, EPHB6, ERICH3, ERICH5, ERO1B, ESPL1, ESRP1, ETV1, EXO1, F2R, F5, FAM171A1, FAM216B, FAM220A, FAM241A, FAP, FBXO36, FEV, FKBP1A, FKBP1C, FLCN, FOXA3, FOXB2, FOXL2NB, FRA10AC1, FRAS1, G6PD, GAD1, GALNT10, GFUS, GID8, GINS1, GINS4, GJC3, GLB1, GLO1, GMNN, GNAS, GNPDA1, GOLPH3L, GP2, GPC4, GPR137B, GPR143, GPR160, GPR37, GPR88, GRB10, GREB1, GRIK4, GRIN3A, GRM4, GRM8, GSC, GSTO2, H2AC16, HACL1, HDAC9, HEATR5A, HIF3A, HJURP, HMGB3, HS6ST3, HTR2B, IARS1, IL13RA1, IL36RN, INHBA, INKA2, INSL5, INSM1, IQCK, IQGAP3, ITGA11, ITGB1BP1, ITGBL1, JPT1, KCND2, KCNE1, KCNH6, KCNK13, KCTD5, KHDRBS3, KIF14, KIF18A, KIF20A, KIF21A, KIF22, KIF4A, KIF4B, KLLN, KNG1, KPNA2, KRT20, KRT80, KRTAP5-2, LAMA1, LAT2, LCA5L, LDB1, LENG9, LIPE, LIPJ, LIPM, LMX1B, LRBA, LRP11, LRP12, LRRC1, LRRC31, LSR, LY75-CD302, LYNX1, MACROH2A1, MACROH2A2, MAP3K19, MAP6D1, MAPT, MBD4, MCCC1, MCIDAS, MCM10, MCM4, MCTP1, MCU, MDK, MELK, MEX3D, MINPP1, MIS18A, MMP11, MMP28, MPP7, MPV17L, MT1E, MT1F, MT1G, MT1HL1, MT1M, MUCL1, MYBL2, MYO1H, N4BP2L2, NAA50, NAALADL2, NCALD, NCAPD3, NECTIN3, NEK11, NEK2, NGEF, NKAIN1, NLK, NOP53, NOX4, NPC2, NR2E1, NRP1, NUF2, NUSAP1, OCLN, ODAD1, ODAD4, ODF2, OMG, ORC6, OTP, OVGP1, P3H1, PALM, PALM2AKAP2, PARPBP, PCSK6, PDE10A, PDGFRL, PDIA4, PDSS2, PEX10, PFKFB2, PFKL, PHF6, PHGDH, PHYH, PIAS3, PITPNC1, PKHD1L1, PKIB, PKM, PLA2G1B, PLA2G2A, PLAC1, PLCH1, PLK4, PLPP2, PLPPR1, PLXNB3, POLL, POTEH, POU6F1, PPP1R42, PRELID3B, PRR16, PRR4, PRSS8, PSMA3, PSMA6, PSMD2, PSMD6, PTBP3, PTEN, PTPRR, PUDP, PVRIG, R3HCC1L, RAB18, RAB25, RAB27A, RAB43, RAB6B, RABIF, RABL2A, RABL2B, RACGAP1, RAD23B, RBPJL, RFPL2, RIDA, RIMKLA, RMI1, RMI2, RNF215, RNLS, ROPN1L, RP1, RPP30, RRM2, RSPH1, S100A11, SAMD15, SATB2, SAV1, SAXO2, SDC2, SEC14L1, SERPINA6, SESN3, SFRP4, SGO1, SGO2, SGPP2, SH2D3A, SH3GL1, SHCBP1, SHLD2, SI, SIX4, SKP2, SLC10A7, SLC12A1, SLC12A8, SLC16A14, SLC22A11, SLC22A15, SLC25A48, SLC26A6, SLC35A2, SLC37A3, SLC39A11, SLC41A2, SLC44A1, SLC45A3, SLC47A2, SLC49A4, SLC5A1, SLC7A11, SLCO1B1, SMC2, SMIM1, SMYD2, SNORC, SNX3, SPAG1, SPAG5, SPATS2L, SPRING1, SPTBN4, SPTSSA, SPZ1, SRRD, STAMBPL1, STK36, STMND1, STOX1, STRBP, STX6, SUCNR1, SV2C, TAPT1, TARS1, TBC1D22B, TBC1D31, TCF3, TEKT1, TEKT4, TFB2M, THBS2, TIMMDC1, TLE1, TMEM131L, TMEM132A, TMEM135, TMEM200A, TMEM212, TMEM217, TMEM63C, TMEM67, TMPRSS13, TPTE, TPX2, TRIP12, TRIP13, TRIP6, TRNT1, TSGA10, TSPAN5, TTC29, TTC39B, TTC9, TTLL10, TTYH3, TUBA1C, TUBA4B, TUBB3, TYRP1, UAP1L1, UBA3, UBAP2L, UBE2C, UBE2T, UCP2, UGDH, UGT2B10, UHMK1, UHRF1, ULBP1, ULBP2, UPRT, VANGL1, VDAC1, VEZT, VILL, VPS8, VSTM2L, VWA3A, WASF1, WDR12, YIPF2, YWHAB, YWHAZ, ZBBX, ZBED11, ZBTB16, ZDHHC16, ZFHX3, ZFYVE27, ZMYND10, ZNF254, ZNF260, ZNF33B, ZNF467, ZNF853, ZNF860, ZPLD1, ZYG11A
Column: 12885_2021_8593_MOESM1_ESM.xlsx-S4_TCGA_signature_ERGintact-geneName

Genes (521): ABCA12, ABCC5, ABHD12, ABHD17B, ABHD4, ABHD5, ABRACL, ABTB2, ACAD8, ACTL6A, ADAM18, ADARB1, ADD2, ADGB, ADPRM, ADRA1D, ADSS2, AGO4, AIMP2, AK7, ALAS2, ALOX15, ANKRD22, ANKRD34B, ANKRD50, ANKRD66, ANO10, ANOS1, ANXA5, APOBEC4, ARF4, ARRB1, ASAP3, ASF1B, ASPN, ATAD1, ATG16L1, ATP12A, ATP6V1D, AURKA, B3GNT6, BEND3, BGN, BMP6, BRSK2, BUB1, BUB1B, BZW1, C1GALT1, C1orf115, C2orf72, C5orf15, C6orf118, CABYR, CACNG4, CAPSL, CARMIL1, CATSPERD, CBX2, CBX7, CCBE1, CCDC136, CCDC6, CCK, CCNB2, CCNO, CCZ1, CCZ1B, CD276, CD300LG, CDC20B, CDC25C, CDC42EP4, CDC42EP5, CDC6, CDHR2, CDHR4, CDK2AP1, CDKN2A, CDR2L, CEACAM5, CELSR3, CENPA, CENPF, CEP15, CEP170, CEP70, CERKL, CFAP107, CFAP157, CFAP20DC, CFAP47, CFAP73, CFAP77, CHAC2, CHML, CHRM1, CHRNA2, CIB3, CIB4, CIBAR2, CLNK, CLSPN, CLSTN3, CMTM8, COL10A1, COMP, COPG1, COQ2, CPB1, CPEB3, CPT1A, CRISPLD1, CSAG1, CSRP1, CTNNAL1, CTNND2, CTSA, CTSV, CUTC, CWF19L1, DBN1, DCBLD1, DDIAS, DEPDC1B, DESI2, DGAT2, DHFR, DIAPH3, DLG1, DLGAP5, DNAH12, DNAH3, DNAH8, DNAI1, DNAI2, DNASE2, DONSON, DRAXIN, DRC7, DRC9, DSN1, DTHD1, DTL, E2F3, ECT2, EDARADD, EDN3, EFCAB8, EFNA3, EID3, ENC1, ENDOD1, ENKUR, ENTREP1, EPCAM, EPHB6, ERICH3, ERICH5, ERO1B, ESPL1, ESRP1, ETV1, EXO1, F2R, F5, FAM171A1, FAM216B, FAM220A, FAM241A, FAP, FBXO36, FEV, FKBP1A, FKBP1C, FLCN, FOXA3, FOXB2, FOXL2NB, FRA10AC1, FRAS1, G6PD, GAD1, GALNT10, GFUS, GID8, GINS1, GINS4, GJC3, GLB1, GLO1, GMNN, GNAS, GNPDA1, GOLPH3L, GP2, GPC4, GPR137B, GPR143, GPR160, GPR37, GPR88, GRB10, GREB1, GRIK4, GRIN3A, GRM4, GRM8, GSC, GSTO2, HACL1, HDAC9, HEATR5A, HIF3A, HJURP, HMGB3, HS6ST3, HTR2B, IARS1, IL13RA1, IL36RN, INHBA, INKA2, INSL5, INSM1, IQCK, IQGAP3, ITGA11, ITGB1BP1, ITGBL1, JPT1, KCND2, KCNE1, KCNH6, KCNK13, KCTD5, KHDRBS3, KIF14, KIF18A, KIF20A, KIF21A, KIF22, KIF4A, KIF4B, KLLN, KNG1, KPNA2, KRT20, KRT80, KRTAP5-2, LAMA1, LAT2, LCA5L, LDB1, LIPE, LIPJ, LIPM, LMX1B, LRBA, LRP11, LRP12, LRRC1, LRRC31, LSR, LY75-CD302, LYNX1, MACROH2A1, MACROH2A2, MAP3K19, MAP6D1, MAPT, MBD4, MCCC1, MCIDAS, MCM10, MCM4, MCTP1, MCU, MDK, MELK, MEX3D, MINPP1, MIS18A, MMP11, MPP7, MPV17L, MT1E, MT1F, MT1G, MT1HL1, MT1M, MUCL1, MYBL2, MYO1H, N4BP2L2, NAA50, NAALADL2, NCALD, NCAPD3, NECTIN3, NEK11, NEK2, NGEF, NKAIN1, NLK, NOP53, NOX4, NPC2, NR2E1, NRP1, NUF2, NUSAP1, OCLN, ODAD1, ODAD4, ODF2, OMG, ORC6, OTP, OVGP1, P3H1, PALM, PALM2AKAP2, PARPBP, PCSK6, PDE10A, PDGFRL, PDIA4, PDSS2, PEX10, PFKFB2, PFKL, PHF6, PHGDH, PHYH, PIAS3, PITPNC1, PKHD1L1, PKIB, PKM, PLA2G1B, PLA2G2A, PLAC1, PLCH1, PLK4, PLPP2, PLXNB3, POLL, POTEH, POU6F1, PPP1R42, PRELID3B, PRR16, PRR4, PRSS8, PSMA3, PSMA6, PSMD2, PSMD6, PTBP3, PTEN, PTPRR, PUDP, PVRIG, R3HCC1L, RAB18, RAB25, RAB27A, RAB43, RAB6B, RABIF, RABL2A, RABL2B, RACGAP1, RAD23B, RBPJL, RFPL2, RIDA, RIMKLA, RMI1, RMI2, RNF215, RNLS, ROPN1L, RP1, RPP30, RRM2, RSPH1, S100A11, SAMD15, SATB2, SAV1, SAXO2, SDC2, SEC14L1, SERPINA6, SESN3, SFRP4, SGO1, SGO2, SGPP2, SH2D3A, SH3GL1, SHCBP1, SHLD2, SI, SIX4, SKP2, SLC10A7, SLC12A1, SLC12A8, SLC16A14, SLC22A11, SLC22A15, SLC26A6, SLC35A2, SLC37A3, SLC39A11, SLC41A2, SLC44A1, SLC45A3, SLC47A2, SLC49A4, SLC5A1, SLC7A11, SLCO1B1, SMC2, SMIM1, SMYD2, SNORC, SNX3, SPAG1, SPAG5, SPATS2L, SPRING1, SPTBN4, SPTSSA, SPZ1, SRRD, STAMBPL1, STK36, STMND1, STOX1, STRBP, STX6, SUCNR1, SV2C, TAPT1, TARS1, TBC1D22B, TBC1D31, TCF3, TEKT1, TEKT4, TFB2M, THBS2, TIMMDC1, TLE1, TMEM131L, TMEM132A, TMEM135, TMEM200A, TMEM212, TMEM217, TMEM63C, TMEM67, TMPRSS13, TPX2, TRIP12, TRIP13, TRIP6, TRNT1, TSGA10, TSPAN5, TTC29, TTC39B, TTC9, TTLL10, TTYH3, TUBA1C, TUBA4B, TUBB3, TYRP1, UAP1L1, UBA3, UBAP2L, UBE2C, UBE2T, UCP2, UGDH, UGT2B10, UHMK1, ULBP1, ULBP2, UPRT, VANGL1, VDAC1, VEZT, VILL, VPS8, VSTM2L, VWA3A, WASF1, WDR12, YIPF2, YWHAB, YWHAZ, ZBBX, ZBED11, ZBTB16, ZDHHC16, ZFHX3, ZFYVE27, ZMYND10, ZNF254, ZNF260, ZNF467, ZNF853, ZNF860, ZPLD1, ZYG11A
Column: 12885_2021_8593_MOESM1_ESM.xlsx-S4_TCGA_signature_ERGintact-HGNC_symbol

Genes (827): ABCA12, ABCA4, ABCA5, ABCG1, ABHD12, ABHD17B, ABHD5, ABRACL, ACER1, ACER3, ACOX2, ACTC1, ACTG1, ACTG2, ADAM10, ADARB1, ADD2, ADGB, ADGRD2, ADGRF1, ADGRF5, ADH4, ADHFE1, ADORA1, ADPRM, ADRA1D, AFF3, AGPAT2, AGR2, AGR3, AGRN, AGT, AHRR, AIFM1, AK5, AK7, AKIP1, ALDOA, ALOX15, ALPL, ANKRD29, ANKRD34B, ANKRD36B, ANKRD66, ANO10, ANO3, ANPEP, ANTXR1, ANTXR2, ANXA5, ANXA9, APOBEC3B, APOBEC4, ARF3, ARF4, ARHGDIB, ARHGEF3, ARL15, ARMC10, ARPC1B, ARPC2, ARPC5, AS3MT, ASAP3, ASB11, ASCL2, ASF1B, ASIC2, ASPA, ASPN, ATAD1, ATG3, ATL3, ATP11A, ATP12A, ATP1A2, ATP6V1E1, ATP8A2, ATP9A, AZGP1, B3GNT5, B3GNT6, B4GALT4, BARD1, BARX1, BBIP1, BEND3, BGN, BHLHE41, BICC1, BID, BTD, BUB1, BZW1, C1GALT1, C1orf115, C1orf216, C20orf144, C2orf72, C3orf52, C4A, C6orf118, C9orf85, CA10, CA2, CABCOCO1, CACNG1, CACNG4, CAD, CADPS, CAPN2, CAPSL, CAPZA1, CARMIL1, CARTPT, CASP10, CASP8, CATSPERD, CAV1, CBX2, CCBE1, CCDC136, CCDC160, CCDC170, CCDC178, CCDC6, CCDC85A, CCDC90B, CCK, CCN3, CCNO, CD163L1, CD276, CD300LG, CD38, CDC20B, CDC42, CDC42EP5, CDH10, CDH13, CDH7, CDHR4, CDK2AP1, CDR2, CDR2L, CEACAM5, CELSR3, CEP70, CFAP107, CFAP141, CFAP161, CFAP263, CFAP276, CFAP45, CFAP47, CFAP77, CFAP99, CFL1, CHAT, CHRM1, CHRNA2, CIB4, CIBAR2, CIDEC, CIMIP2C, CLCN7, CLDN1, CLDN8, CLEC5A, CLK4, CLPB, CLSPN, CLSTN3, CLTCL1, CMPK1, CMPK2, CMTM8, COL10A1, COL11A1, COL13A1, COL23A1, COL4A6, COMP, COMT, COPZ1, COQ6, CP, CREG2, CRISP3, CSRP1, CST9, CTNNAL1, CTNND2, CTTNBP2NL, CUL7, CUTC, CXCL10, CXCL11, CXCL14, CXCL9, CYB561A3, CYP11A1, CYP3A4, DACH2, DAPK2, DBN1, DCBLD1, DCUN1D1, DCXR, DDB1, DDR1, DEF6, DEGS1, DEPDC1B, DESI2, DGKG, DIAPH3, DIO1, DIRAS2, DISC1, DLGAP1, DLGAP5, DLX3, DMBX1, DNAH3, DNAH8, DNAI1, DNAI2, DNAJC21, DNASE2, DPT, DPYS, DTWD1, DUSP22, DUSP8, DYTN, E2F3, EAF1, EAF2, ECE1, ECT2, EDN3, EEF2K, EEIG1, EFL1, EFNA3, EID3, EIF2S2, ELANE, ENC1, ENG, ENPP4, ENPP5, ENTPD3, ENTREP1, EPCAM, EPHA4, EPHB6, ERICH5, ERP27, ETFA, F2R, F2RL2, F5, FABP6, FAM117B, FAM124A, FAM131B, FAM171A1, FAM216B, FAM241A, FAM53B, FAM81B, FAM86B2, FAM9B, FAP, FBXO38, FBXO6, FKBP1A, FKBP1C, FMOD, FNDC1, FOCAD, FOXA3, FOXB2, FOXM1, FOXN2, FOXS1, FPR3, FRA10AC1, FRAS1, FRK, FTCD, FUNDC1, FZD9, GABBR2, GALNT10, GALNT2, GALNT9, GALR1, GAMT, GARS1, GDA, GDPD5, GET3, GFUS, GJC3, GLB1, GLIPR2, GLO1, GMIP, GNAS, GNPDA1, GNPTAB, GP2, GPAT3, GPER1, GPN1, GPR137B, GPR150, GPR160, GPR37, GPT2, GRIN3A, GRM8, GRN, GSC, GSDMC, GSTM2, GTF2E1, GTSE1, H2BC26, HABP2, HADHB, HEATR5A, HECTD2, HHIPL2, HIF3A, HOXC8, HS2ST1, HS6ST3, HSPB8, HTR4, HUNK, ICAM1, ID2, IDH1, IFNGR1, IGFL1, IGSF1, IGSF23, IL13RA1, IL17B, IL1R1, IL32, IL36RN, IMMT, INHBA, INSIG2, INSL5, IP6K3, IQUB, IRS1, IRS2, ISLR2, ISX, ITGA11, ITGB1BP1, ITGBL1, JPT1, KCNB1, KCNE1, KCNH6, KCNK13, KDM6A, KHDRBS3, KIF18A, KIF19, KIF23, KIF4A, KIF4B, KIFBP, KLF9, KLHDC1, KLLN, KNOP1, KPNA2, KRT2, KRT20, KRT36, KRT75, KRT80, KRT83, KRTAP5-2, LAMB4, LAMC1, LAMC2, LAMP2, LAMP5, LCNL1, LDAH, LDB3, LDHA, LGI3, LGI4, LGR6, LINGO1, LIPJ, LIX1, LNX1, LPAR3, LPL, LPXN, LRRC20, LRRC31, LRRC49, LRRC7, LRRN1, LSAMP, LSR, LURAP1L, LY6G6D, LY96, LYPD1, LZTFL1, MACIR, MACROH2A1, MACROH2A2, MAGED1, MALL, MAN1B1, MAP3K5, MAP3K9, MAP4K2, MAP4K4, MAP6D1, MARK2, MATK, MCF2, MCF2L2, MCIDAS, MCOLN3, MCTP1, MCU, MDH1B, MEGF11, MEGF6, MELK, MEP1A, MID1, MINPP1, MMP10, MMP11, MMP13, MNX1, MOCOS, MPV17L, MPZ, MRPL35, MRPL58, MSL3, MSR1, MUC1, MUCL1, MYBL2, MYBPC1, MYL12B, NAA50, NAALADL2, NALCN, NCK1, NECTIN3, NEK11, NEK2, NFAM1, NHERF1, NICOL1, NIPA1, NIPSNAP3A, NKAIN1, NKAPL, NKX6-1, NMNAT2, NOD1, NOTCH3, NOX4, NPAS4, NPC1, NPC2, NPPC, NR2E1, NRG2, NRK, NRP1, NSF, NVL, NWD2, OAF, OASL, OCLN, OPRD1, ORAI2, OTOP3, OTULIN, OXCT1, OXNAD1, PAGE4, PAK1IP1, PARP9, PASK, PCCB, PCNX3, PCSK6, PDE11A, PDGFRL, PDIK1L, PDSS2, PEBP4, PEPD, PEX10, PFKFB2, PFKL, PGAP6, PGD, PGM2, PHYH, PIAS3, PIGA, PIGR, PIK3C2G, PKIB, PKM, PLA2G2A, PLA2G2C, PLA2G2E, PLAAT4, PLAT, PLCD4, PLCH1, PLCL1, PLEKHB2, PLEKHD1, PLIN4, PLOD3, PLPPR2, PLPPR4, PNCK, POC1A, POLL, PON1, POSTN, PPARGC1A, PRDM8, PREX1, PRG4, PRKCH, PROK1, PRSS27, PRSS3, PRSS8, PSMA5, PSMD2, PSMD6, PSME3, PTBP3, PTEN, PTGR1, PTK6, PTK7, PTPRF, PTPRK, PXDN, QSER1, R3HCC1L, RAB18, RAB19, RAB43, RAB6B, RABIF, RAC1, RAET1L, RAI14, RALGPS1, RAP2B, RAPGEF4, RBFOX1, RBFOX3, RBKS, RBP7, RENBP, RGS17, RGS19, RGS9BP, RHBDL2, RHOH, RHOV, RIMKLA, RIOX1, RNF112, RNF130, RNF144B, RNLS, ROBO3, ROPN1L, RPE65, RPL31, RPP30, RPS28, RRM2, RSPH1, RTN1, RTN4R, SALL4, SAMD13, SAMHD1, SCIN, SCN1B, SCN4A, SDC4, SDF4, SDS, SEC14L1, SEC16A, SEL1L3, SELENOT, SEMA4G, SEPTIN11, SEPTIN8, SERPINA6, SESN2, SESN3, SETD6, SFRP4, SGCG, SGPP2, SH3GL1, SHCBP1, SHH, SHLD2, SI, SIPA1L1, SIX4, SLC10A7, SLC12A1, SLC12A8, SLC14A2, SLC16A10, SLC22A4, SLC22A7, SLC24A2, SLC25A18, SLC2A4, SLC2A5, SLC2A6, SLC37A1, SLC37A3, SLC38A11, SLC39A11, SLC41A2, SLC44A1, SLC44A5, SLC45A3, SLC4A8, SLC5A1, SLC5A8, SLC6A20, SLC6A4, SLC7A14, SLC9A1, SLC9A9, SLC9B2, SMOC1, SMYD2, SNCG, SNRK, SNRNP40, SNX1, SNX3, SOBP, SPAG1, SPAG5, SPATA6L, SPATC1L, SPATS2L, SPEF1, SPMAP2, SPP1, SPRING1, SPRY3, SPTBN4, SPZ1, SQLE, SRGAP1, SRGAP3, SSTR1, ST3GAL6, ST6GALNAC5, STAC, STAMBPL1, STAT2, STIM1, STIMATE, STMN2, STMND1, STOX1, STRA6, STRBP, STX3, STX6, STXBP6, SUB1, SUCNR1, SUGCT, SUSD1, SV2C, TACC3, TAFA5, TANGO2, TAPBP, TBC1D22B, TBC1D31, TBC1D9B, TCN1, TDO2, TEKT1, TFB1M, TFF1, TGFA, TGFB3, TGM2, THBS2, THSD1, TIMMDC1, TJP3, TLCD4, TLCD4-RWDD3, TLE1, TLN2, TMEM106C, TMEM130, TMEM131L, TMEM132C, TMEM132E, TMEM138, TMEM158, TMEM163, TMEM168, TMEM200A, TMEM217, TMEM26, TMEM45B, TMEM52B, TMEM59L, TMEM63C, TMEM86A, TMEM87A, TMPRSS13, TMPRSS3, TNFRSF11A, TNFRSF19, TNFRSF21, TNFSF13, TNMD, TOMM40L, TOR3A, TOX2, TPM3, TPX2, TRIB1, TRNT1, TSPAN12, TSPAN13, TSPAN15, TSPAN5, TTC1, TTC16, TTC29, TTC7B, TTC9, TTLL10, TWF1, TYRP1, UBE2L3, UBE2R2, UBE2T, UGCG, UGDH, UGT2B10, UGT2B15, UGT2B17, ULBP2, UNK, VANGL1, VCAN, VDR, VSIG1, VSTM2A, VXN, WARS1, WASHC5, WDR45B, WEE1, WHR1, WIF1, WNT10B, WNT5A, WNT9A, WSB2, WWP2, YBX2, YPEL2, YWHAB, YY2, ZBBX, ZBTB16, ZCCHC17, ZDHHC16, ZFYVE27, ZHX3, ZMPSTE24, ZNF467, ZNF589, ZNF641, ZNF821, ZNF823, ZNF860, ZYG11A
Column: 12885_2021_8593_MOESM1_ESM.xlsx-S5_TCGA_signature_ERGfusion-geneID

Paper: PMC8314517 (part 1 of 2)
